Paper: PMC9845566
Source: Rummagene, which extracts columns of genes from supplementary tables. Genes are given as human symbols even where the study used another organism, and not in the table's order.

Column: DataSheet_2.docx-0-Gene
Caption: into three types: cluster 1(n=64), cluster 2(n=240) and cluster 3(n=67) ( Figure 2A ; **Figure S1**)  Click here for additional data file
Genes (16): ACYP1, ASAH1, CKMT2, DCK, ENTPD6, GGT5, GLA, GPX3, GSTA2, ME1, NNMT, OPLAH, POLD3, POLR1A, RDH12, UCK2

Column: DataSheet_2.docx-1-Metabolic_genes
Caption: into three types: cluster 1(n=64), cluster 2(n=240) and cluster 3(n=67) ( Figure 2A ; **Figure S1**)  Click here for additional data file
Genes (10): ACYP1, ENTPD6, GGT5, GPX3, GSTA2, NNMT, OPLAH, POLR1A, RDH12, UCK2

Column: DataSheet_2.docx-1-Metabolic_genes_1
Caption: into three types: cluster 1(n=64), cluster 2(n=240) and cluster 3(n=67) ( Figure 2A ; **Figure S1**)  Click here for additional data file
Genes (10): ACYP1, ENTPD6, GGT5, GPX3, GSTA2, NNMT, OPLAH, POLD3, POLR1A, RDH12
